Paper: PMC3368395
Source: Rummagene, which extracts columns of genes from supplementary tables. Genes are given as human symbols even where the study used another organism, and not in the table's order.

Column: pr300130t_si_001.xls-Table_S1-Unnamed_1
Caption: pr300130t_si_001.xls
Genes (1952): A1BG, A2M, AARS1, AARS2, ABCB6, ABCC3, ABCD3, ABCE1, ABCF1, ABHD12, ABI3BP, ABLIM1, ABLIM3, ACAA1, ACAA2, ACACA, ACAD11, ACAD9, ACADM, ACADS, ACADVL, ACAN, ACAP2, ACAT1, ACBD3, ACE, ACIN1, ACLY, ACO1, ACO2, ACOT2, ACP1, ACSL1, ACSM2B, ACTA1, ACTA2, ACTB, ACTC1, ACTN1, ACTN4, ACTR10, ACTR1A, ACTR1B, ACTR2, ACTR3, ACY1, ADAR, ADD1, ADD3, ADH1A, ADH5, ADIRF, ADPRS, ADSS1, ADSS2, AEBP1, AFM, AGL, AGRN, AGT, AHCY, AHCYL1, AHNAK, AHNAK2, AHSG, AIFM1, AIMP1, AIP, AK1, AK2, AK3, AKAP12, AKAP13, AKAP9, AKR1A1, AKR1B1, AKR1C1, AKR7A2, ALAD, ALB, ALDH1A1, ALDH1L1, ALDH2, ALDH3A2, ALDH5A1, ALDH6A1, ALDH7A1, ALDH9A1, ALDOA, ALDOB, ALDOC, ALPL, ALYREF, AMBP, AMN, AMPD2, AMPD3, ANGPTL2, ANK1, ANK3, ANKRD13A, ANKRD17, ANO10, ANP32A, ANP32B, ANP32E, ANPEP, ANXA1, ANXA10, ANXA11, ANXA13, ANXA2, ANXA4, ANXA5, ANXA6, ANXA7, AP1B1, AP1G1, AP2A1, AP2A2, AP2B1, AP3B1, AP3D1, APCS, APEH, APEX1, API5, APMAP, APOA1, APOA2, APOA4, APOB, APOC1, APOC2, APOC3, APOD, APOE, APOH, APOL1, APOO, APPL1, APRT, ARAP1, ARCN1, ARF1, ARF4, ARF5, ARF6, ARFGAP3, ARFGEF1, ARFIP1, ARG2, ARHGAP1, ARHGAP17, ARHGAP18, ARHGAP21, ARHGAP25, ARHGAP29, ARHGDIA, ARHGDIB, ARHGEF1, ARHGEF12, ARHGEF7, ARIH1, ARL3, ARL6IP5, ARL8A, ARMC2, ARPC2, ARPC3, ARPC5, ASAH1, ASL, ASMTL, ASPA, ASPH, ASPSCR1, ASRGL1, ASS1, ATG3, ATG4B, ATG7, ATIC, ATP11A, ATP13A1, ATP1A1, ATP1A3, ATP1B1, ATP2A1, ATP2A2, ATP2B4, ATP4A, ATP5F1A, ATP5F1B, ATP5F1C, ATP5F1D, ATP5PB, ATP5PD, ATP5PF, ATP5PO, ATP6V0A1, ATP6V1A, ATP6V1B2, ATP6V1C1, ATP6V1D, ATP6V1E1, ATP6V1F, ATP6V1H, ATPAF2, ATXN10, AZGP1, BAG2, BAG3, BANF1, BASP1, BAX, BBOX1, BCAM, BCAP31, BCKDK, BCL10, BDH2, BGN, BHMT, BHMT2, BIN1, BIRC6, BKGD, BLMH, BLVRB, BPGM, BPNT1, BRCC3, BRK1, BSG, BUB3, C11orf58, C11orf68, C1QBP, C1QTNF5, C1S, C1orf167, C2, C3, C4A, C4BPA, C5, C6, C7, C8A, C8B, C8G, C9, CA1, CA2, CA9, CAB39, CACNA2D1, CACYBP, CAD, CALD1, CALR, CALU, CAMK2B, CAMK2D, CAND1, CANX, CAP1, CAPG, CAPN1, CAPN2, CAPNS1, CAPRIN1, CAPZA1, CAPZA2, CAPZB, CARS1, CASP6, CAST, CAT, CAV1, CAV2, CAVIN1, CAVIN2, CBFB, CBR1, CBX1, CBX5, CCAR2, CCDC22, CCDC25, CCDC6, CCDC86, CCDC88B, CCDC93, CCT2, CCT3, CCT4, CCT5, CCT6A, CCT7, CCT8, CD276, CD2AP, CD44, CD81, CD93, CDC37, CDC42, CDC42BPA, CDC42BPB, CDC42BPG, CDC5L, CDH13, CDH2, CDH5, CDH6, CDK5RAP3, CEP250, CERT1, CES2, CETN2, CFB, CFH, CFHR1, CFI, CFL1, CGNL1, CHCHD3, CHD3, CHD4, CHLSN, CHMP2A, CHMP2B, CHMP4A, CHMP4B, CHMP5, CHMP6, CIAO2A, CIRBP, CISD1, CKAP4, CKAP5, CKB, CLEC3B, CLIC1, CLIC4, CLIC6, CLIP1, CLIP2, CLTA, CLTB, CLTC, CLU, CMAS, CMBL, CNDP2, CNN1, CNN3, CNOT1, CNOT12, CNP, CNPY2, COL12A1, COL14A1, COL15A1, COL18A1, COL1A1, COL1A2, COL21A1, COL24A1, COL2A1, COL3A1, COL4A1, COL4A2, COL4A3, COL5A1, COL5A2, COL5A3, COL6A1, COL6A2, COL6A3, COL9A1, COLGALT1, COMMD9, COMT, COPA, COPB1, COPB2, COPE, COPG1, COPS8, COPZ1, CORO1A, CORO1B, CORO1C, COTL1, COX5B, CP, CPNE3, CPT2, CPVL, CRKL, CROCC, CRYAB, CRYL1, CRYM, CRYZ, CSE1L, CSK, CSPG4, CSRP1, CSRP2, CSTB, CSTF3, CTAGE6, CTBP1, CTNNA1, CTNNB1, CTNND1, CTSA, CTSB, CTSD, CTSS, CTSZ, CTTN, CUBN, CUL3, CUL4A, CUL4B, CUL5, CUTA, CYB5A, CYB5R1, CYB5R3, CYFIP1, CYFIP2, CYRIB, CZIB, DAB2, DAD1, DARS1, DBI, DBN1, DBNL, DCD, DCHS2, DCN, DCPH1, DCTN1, DCTN2, DDAH1, DDAH2, DDB1, DDI2, DDOST, DDRGK1, DDT, DDX1, DDX17, DDX19B, DDX3X, DDX42, DDX5, DECR1, DEK, DENND1C, DERA, DES, DGLUCY, DHODH, DHRS1, DHRS7, DHX15, DHX38, DHX9, DIAPH1, DICER1, DIP2B, DLAT, DLD, DLG1, DLST, DMGDH, DNAH10, DNAH9, DNAJA1, DNAJA2, DNAJB1, DNAJB11, DNAJB6, DNAJC13, DNAJC7, DNM1, DNM1L, DNM3, DNPH1, DOCK1, DOCK6, DOCK9, DPP4, DPP7, DPP9, DPT, DPYS, DPYSL2, DPYSL3, DRG1, DST, DSTN, DTX3L, DUSP23, DUSP3, DYNC1H1, DYNC1I2, DYNC1LI2, DYNLL1, DYSF, ECH1, ECHDC1, ECHDC3, ECHS1, ECI1, ECM1, ECPAS, EDC4, EEA1, EEF1A1, EEF1B2, EEF1D, EEF1G, EEF2, EFEMP1, EFEMP2, EFHD1, EFHD2, EFTUD2, EGFR, EGLN1, EHD1, EHD2, EHD3, EHD4, EHHADH, EIF1, EIF1AY, EIF2B2, EIF2B4, EIF2S1, EIF2S2, EIF2S3, EIF3A, EIF3B, EIF3C, EIF3D, EIF3G, EIF3J, EIF3K, EIF3L, EIF4A1, EIF4A3, EIF4G1, EIF4G2, EIF4G3, EIF5, EIF5A, EIF6, ELAVL1, ELOA, ELOB, ELOC, EMD, EMILIN1, EMILIN2, EML1, EML2, EML4, ENDOD1, ENG, ENO1, ENO2, ENO3, ENOPH1, ENPEP, ENPP2, ENPP3, EPB41, EPB41L1, EPB41L2, EPB41L3, EPHX1, EPHX2, EPM2AIP1, EPPK1, EPRS1, EPS15L1, EPS8, EPS8L2, ERAP1, ERC1, ERC2, ERLIN1, ERLIN2, ERMP1, ERO1A, ERP29, ERP44, ESD, ESYT1, ETFA, ETFB, ETHE1, EWSR1, EXOC1, EXOC2, EZR, F13A1, F2, F9, FABP3, FABP7, FAF2, FAH, FAM114A1, FAM120A, FARP1, FARSA, FARSB, FASN, FAT3, FBL, FBLIM1, FBLN1, FBLN5, FBN1, FBP1, FCSK, FDPS, FDXR, FERMT2, FERMT3, FGA, FGB, FGG, FGL2, FH, FHL1, FHOD1, FKBP10, FKBP15, FKBP1A, FKBP2, FKBP3, FKBP4, FKBP9, FLII, FLNA, FLNB, FLNC, FLOT1, FLOT2, FLT1, FMNL2, FMNL3, FMO1, FMR1, FN1, FN3K, FSCN1, FTCD, FTH1, FTL, FUBP1, FUCA1, FUCA2, FXR1, FXR2, G3BP1, G6PD, GAK, GALE, GALK1, GANAB, GAPDH, GAR1, GART, GATD1, GATM, GBA1, GBE1, GBF1, GBP1, GBP2, GC, GCLC, GCN1, GDA, GDI1, GDI2, GEMIN5, GET3, GFPT1, GGCT, GGPS1, GGT1, GGT5, GIGYF2, GIMAP4, GIPC2, GIT2, GLB1, GLG1, GLO1, GLOD4, GLRX, GLRX3, GLS, GLUD1, GMFB, GMPR2, GNA11, GNA13, GNAI2, GNAI3, GNAQ, GNAS, GNB1, GNB2, GNE, GNG12, GNPDA1, GNPDA2, GNS, GOLGA1, GOLGA3, GOLGA4, GOLGB1, GOLPH3, GORASP2, GOT1, GOT2, GP1BB, GPD1, GPHN, GPI, GPT, GPX1, GPX3, GPX4, GRB2, GRHPR, GRIPAP1, GRN, GRPEL1, GSDME, GSN, GSR, GSS, GSTA1, GSTK1, GSTM2, GSTM3, GSTO1, GSTP1, GSTT1, GTF2I, GTF2IRD2B, GTPBP1, GUCY1B1, GUK1, GUSB, GYS1, H1-0, H1-2, H1-4, H1-5, H2AC1, H2AC12, H2AC6, H2AZ2, H2BC1, H6PD, HACD3, HADH, HADHA, HADHB, HAGH, HAPLN1, HARS1, HBB, HBE1, HBG1, HBS1L, HCLS1, HDAC2, HDAC6, HDGF, HDLBP, HEBP1, HEBP2, HECTD3, HEXB, HGD, HGFAC, HGS, HIBADH, HIBCH, HINT1, HIP1R, HK1, HKDC1, HLA-A, HLA-DQB1, HLA-DRA, HLA-E, HLA-F, HMG20A, HMOX1, HNMT, HNRNPA0, HNRNPA1, HNRNPA2B1, HNRNPA3, HNRNPAB, HNRNPC, HNRNPD, HNRNPDL, HNRNPF, HNRNPH1, HNRNPH2, HNRNPH3, HNRNPK, HNRNPL, HNRNPM, HNRNPR, HNRNPU, HNRNPUL2, HOOK1, HOOK3, HP, HP1BP3, HPCAL1, HPR, HPRT1, HPX, HRG, HS1BP3, HSD17B11, HSD17B12, HSD17B4, HSDL2, HSP90AA1, HSP90AB1, HSP90B1, HSPA12A, HSPA2, HSPA4, HSPA4L, HSPA5, HSPA8, HSPA9, HSPB1, HSPBP1, HSPD1, HSPE1, HSPG2, HSPH1, HTT, HUWE1, HYI, HYOU1, HYPK, IARS1, IARS2, ICAM1, IDH1, IDH2, IFI16, IFIT1, IFIT2, IFT46, IGF2R, IGFBP7, IGL, IKBIP, IL16, ILF2, ILF3, ILK, IMMT, IMPA1, IMPA2, IMPDH2, INF2, INSR, IPO4, IPO5, IPO7, IPO9, IQGAP1, IQGAP2, IRF2BP2, ISYNA1, ITGA1, ITGA2, ITGA3, ITGA6, ITGAV, ITGB1, ITGB3, ITGB4, ITIH1, ITIH2, ITIH3, ITIH4, ITPA, JUP, KANK1, KANK2, KANK3, KARS1, KAT6A, KBTBD11, KCTD12, KHK, KHSRP, KIAA1217, KIAA1958, KIF13B, KIF1B, KIF5B, KIF5C, KLC1, KLC2, KLC4, KMO, KNG1, KPNA4, KPNB1, KRT13, KRT18, KRT19, KRT24, KRT3, KRT36, KRT7, KRT76, KRT8, KRT85, KTN1, KYAT3, LAMA1, LAMA4, LAMA5, LAMB1, LAMB2, LAMC1, LAMP2, LANCL1, LANCL2, LAP3, LARS1, LAS1L, LASP1, LCP1, LDHA, LDHAL6B, LDHB, LEMD2, LETM1, LGALS1, LGALS3, LGALS3BP, LGALS9, LGMN, LIMA1, LIMS2, LMAN1, LMAN2, LMNA, LMNB1, LMNB2, LNPK, LONP1, LPCAT1, LPIN3, LRBA, LRG1, LRP1, LRP2, LRPPRC, LRRC40, LRRC47, LRRC59, LRRFIP1, LRRK2, LSS, LTA4H, LTBP1, LTBP3, LTBP4, LTF, LUC7L, LUC7L2, LUM, LXN, LZTFL1, M6PR, MACF1, MACROH2A1, MACROH2A2, MAGI1, MANF, MAOB, MAP1B, MAP2, MAP2K1, MAP2K2, MAP4, MAP7D3, MAPK1, MAPK3, MAPKBP1, MAPRE1, MAPRE2, MAPT, MARCKS, MAT2A, MAT2B, MATN2, MATR3, MBOAT7, MCAM, MCCC2, MDH1, MDH2, ME2, MECP2, MESD, METTL26, MGLL, MIA2, MIA3, MICAL3, MIF, MLEC, MLYCD, MMRN1, MMRN2, MMS22L, MMUT, MOGS, MPI, MPO, MPRIP, MPST, MPZL1, MSI2, MSN, MST1, MT-CO2, MTARC2, MTDH, MTHFD1, MTMR12, MTOR, MTPN, MTREX, MUC16, MVP, MXRA7, MYBBP1A, MYCBP, MYCBP2, MYEF2, MYG1, MYH10, MYH11, MYH14, MYH9, MYL3, MYL6, MYL9, MYLK, MYO18A, MYO18B, MYO1B, MYO1C, MYO1D, MYO1E, MYO5A, MYO6, MYO7A, MYOF, NACA, NADK2, NADSYN1, NAGK, NAMPT, NANS, NAP1L1, NAPA, NAPG, NAPRT, NARS1, NAXE, NBEA, NCALD, NCAM1, NCEH1, NCKAP1, NCKIPSD, NCLN, NDRG1, NDUFS1, NDUFS3, NDUFS7, NDUFV1, NDUFV2, NEDD4, NEDD4L, NEDD8, NEK9, NENF, NES, NFKB1, NHERF1, NIBAN1, NIBAN2, NID1, NID2, NIF3L1, NIPSNAP3A, NIT1, NIT2, NLN, NME2, NNMT, NNT, NOL3, NONO, NOP56, NOP58, NPEPL1, NPEPPS, NPLOC4, NPM1, NPNT, NQO2, NRAS, NRDC, NRP1, NSDHL, NSF, NSFL1C, NT5C, NT5DC1, NUCB1, NUCLEOLIN, NUDC, NUDCD2, NUDT21, NUDT5, NUMA1, NUP133, NUP155, NUP54, NUP58, NUP62, NUP93, NUP98, OAT, OGDH, OGDHL, OGFR, OGN, OGT, OLA1, OPA1, OPLAH, OPN4, OPTN, ORM1, ORM2, OSBP, OTUB1, OXSR1, P3H2, P4HA1, P4HA2, P4HB, PA2G4, PABPC1, PABPN1, PACSIN2, PAFAH1B1, PAICS, PAK1, PAK2, PALLD, PALM2AKAP2, PAPSS1, PAPSS2, PARK7, PARP1, PARP14, PARP4, PARVA, PAWR, PAXX, PBDC1, PBLD, PBX2, PBXIP1, PC, PCBD1, PCBP1, PCBP2, PCCA, PCCB, PCK2, PCOLCE, PCYOX1, PCYT1A, PDAP1, PDCD4, PDCD5, PDCD6IP, PDHA1, PDHB, PDIA3, PDIA4, PDIA5, PDIA6, PDK1, PDLIM1, PDLIM5, PDLIM7, PDXDC1, PDXK, PDZK1, PEA15, PEBP1, PECAM1, PEF1, PERM1, PFAS, PFDN4, PFDN6, PFKL, PFKM, PFKP, PFN1, PFN2, PGD, PGK1, PGK2, PGLS, PGLYRP2, PGM1, PGM2, PGM3, PGM5, PGRMC1, PGRMC2, PHB1, PHB2, PHGDH, PHKA2, PHKB, PHLDB1, PHPT1, PHYKPL, PI4KA, PIGR, PIP4K2C, PITPNB, PKLR, PKM, PKP3, PLAA, PLCB1, PLCD1, PLEC, PLEKHA1, PLG, PLIN2, PLIN3, PLOD1, PLOD2, PLOD3, PLS1, PLS3, PLXNB2, PML, PMM2, PMVK, PNO1, PNPLA8, PNPO, POLR2D, PON1, POSTN, POTEE, POTEM, PPA1, PPA2, PPAT, PPCDC, PPCS, PPFIBP1, PPIB, PPL, PPM1A, PPM1F, PPP1CB, PPP1CC, PPP1R12A, PPP1R12C, PPP1R13L, PPP1R21, PPP1R7, PPP2CA, PPP2CB, PPP2R1A, PPP2R2A, PPP2R2C, PPP2R5C, PPP2R5D, PPP2R5E, PPP3R1, PPP4C, PPP5C, PRAF2, PRDX1, PRDX2, PRDX3, PRDX4, PRDX5, PRDX6, PRELP, PREP, PRKAA1, PRKAG1, PRKAR1A, PRKAR2A, PRKCSH, PRKDC, PRMT1, PRMT5, PRODH, PROS1, PRP4K, PRPF19, PRPF31, PRPF4, PRPF8, PRPH, PRPS1, PRPS2, PRPSAP2, PRSS3, PRUNE1, PRXL2A, PSAP, PSMA1, PSMA2, PSMA4, PSMA5, PSMA6, PSMA7, PSMB1, PSMB10, PSMB3, PSMB4, PSMB5, PSMB7, PSMC1, PSMC2, PSMC3, PSMC4, PSMC5, PSMC6, PSMD1, PSMD11, PSMD12, PSMD13, PSMD14, PSMD3, PSMD4, PSMD5, PSMD6, PSMD7, PSMD9, PSME1, PSME2, PSME3, PSPC1, PTCD3, PTCHD3, PTER, PTGES3, PTGFRN, PTGR1, PTGR2, PTK2, PTPA, PTPN1, PTPN11, PTPN23, PTPN6, PTPRK, PUF60, PUM2, PXDN, PXN, PYCARD, PYGB, PYGL, PYGM, QDPR, QKI, QNG1, RAB10, RAB11B, RAB13, RAB14, RAB18, RAB1A, RAB21, RAB2A, RAB32, RAB34, RAB3D, RAB3GAP1, RAB5A, RAB5B, RAB5C, RAB6A, RAB7A, RAB8B, RABEP1, RABGGTA, RAC2, RACK1, RAD23A, RAD23B, RAD50, RAI14, RALA, RALY, RAN, RANBP1, RANBP2, RANGAP1, RAP1B, RAP1GDS1, RAP2B, RARS1, RASAL1, RBM39, RBM42, RBP4, RCC1, RCN1, RCN2, RCN3, RDX, RECQL, RELA, RENBP, REV3L, REXO2, RHOB, RHOC, RHOG, RHOT2, RHPN2, RIC8A, RIDA, RNASET2, RNF20, RNF207, RNF213, RNH1, RNPEP, RO60, ROCK1, ROCK2, RPA1, RPA2, RPE, RPL10A, RPL12, RPL13, RPL13A, RPL15, RPL17, RPL18, RPL19, RPL23, RPL27, RPL3, RPL31, RPL36, RPL4, RPL5, RPL6, RPL7, RPL8, RPL9, RPLP0, RPLP2, RPN1, RPN2, RPRD1B, RPS10, RPS14, RPS16, RPS17, RPS18, RPS19, RPS2, RPS3, RPS3A, RPS4X, RPS5, RPS6, RPS6KA2, RPS6KA3, RPS8, RPS9, RRAS, RRAS2, RRBP1, RRP12, RRP1B, RSL1D1, RSU1, RTCB, RTRAF, RUFY1, RUVBL1, RUVBL2, RXRB, S100A1, S100A11, S100A13, S100A6, S100A8, S100A9, SAFB, SAMHD1, SAR1A, SAR1B, SBDS, SBSPON, SCARB2, SCGN, SCIN, SCRIB, SCRN1, SCRN2, SDC1, SDF2L1, SDHB, SEC13, SEC22B, SEC23A, SEC23B, SEC23IP, SEC31A, SEC62, SELENBP1, SELENOF, SELENOP, SEPHS1, SEPTIN11, SEPTIN6, SEPTIN7, SEPTIN8, SEPTIN9, SERPINA1, SERPINA3, SERPINA5, SERPINA6, SERPINB1, SERPINB6, SERPINB9, SERPINC1, SERPIND1, SERPINF1, SERPINF2, SERPING1, SERPINH1, SET, SF1, SF3A1, SF3A3, SF3B1, SF3B2, SF3B3, SF3B6, SFPQ, SFXN3, SGTA, SH3BGRL, SH3BGRL3, SH3GL1, SH3GLB1, SH3GLB2, SHMT1, SHMT2, SHTN1, SIRT2, SKIC2, SKIC3, SKIC8, SKP1, SLC16A1, SLC16A3, SLC25A13, SLC25A24, SLC25A4, SLC25A5, SLC25A6, SLC2A1, SLC33A1, SLC4A1, SLC4A2, SLC5A1, SLK, SLTM, SMARCA2, SMARCA5, SMARCC2, SMC1A, SMC3, SMS, SNAP23, SNAPIN, SND1, SNRNP200, SNRNP70, SNRPA, SNRPA1, SNRPB2, SNRPC, SNRPD1, SNRPD2, SNTB2, SNX1, SNX12, SNX2, SNX27, SNX3, SNX4, SNX5, SNX6, SNX7, SOD1, SOD2, SON, SORBS1, SORBS2, SORBS3, SORD, SOS1, SOX13, SOX5, SPAG9, SPARC, SPARCL1, SPCS3, SPR, SPTA1, SPTAN1, SPTB, SPTBN1, SPTBN2, SQOR, SQSTM1, SRC, SRI, SRP19, SRP54, SRP68, SRP72, SRPRB, SRRT, SRSF1, SRSF3, SRSF5, SRSF6, SRSF7, SRSF9, SSB, SSBP1, SSH3, SSR1, SSR3, SSR4, SSRP1, ST13, STAB1, STAM, STAT1, STAT3, STAU1, STIP1, STK24, STMN1, STOM, STOML2, STRAP, STRN, STT3A, STT3B, STX12, STX3, STX4, STX7, STX8, STXBP2, STXBP3, SUB1, SUCLA2, SUCLG2, SUCO, SUGT1, SUN1, SURF4, SVIL, SWAP70, SYNCRIP, SYNE1, SYNE2, SYNM, SYNPO, SYNPO2, TACC1, TAGLN, TAGLN2, TALDO1, TARS1, TATDN1, TAX1BP3, TBC1D24, TBC1D4, TBC1D9B, TBCA, TBCB, TBCE, TBXAS1, TCEAL6, TCERG1, TCOF1, TCP1, TES, TF, TFG, TFR2, TGFBI, TGM2, THBS1, THOP1, THRAP3, THTPA, TIMM44, TINAGL1, TJP1, TKFC, TKT, TLN1, TLN2, TMED10, TMED5, TMED9, TMEM109, TMEM43, TMEM63B, TMF1, TMOD3, TMPO, TMT1A, TMTC3, TMX1, TNC, TNFAIP2, TNPO1, TNPO2, TNS1, TNS3, TNXB, TOLLIP, TOM1, TOM1L2, TOP1, TOP2A, TOP2B, TOR1A, TOR1AIP1, TP53BP1, TP53RK, TPD52, TPD52L2, TPI1, TPM1, TPM2, TPM3, TPM4, TPMT, TPP1, TPP2, TPPP3, TPR, TPSAB1, TPT1, TRA2B, TRADD, TRAP1, TRIM25, TRIM28, TRIM47, TRIOBP, TRIP10, TRIP12, TSG101, TSLIG3A, TSLIG3B, TSN, TSNAX, TST, TTN, TTR, TUBA1A, TUBA4A, TUBB, TUBB1, TUBB2A, TUBB4B, TUBB6, TUBB8, TUBG1, TUBGCP3, TUFM, TWF1, TWF2, TXN, TXNDC17, TXNL1, UACA, UBA1, UBA3, UBA5, UBA6, UBAP2L, UBE2K, UBE2L3, UBE2M, UBE2N, UBE2V2, UBE3A, UBL5, UBR2, UBR4, UBR5, UBTF, UCHL3, UCHL5, UFD1, UFL1, UGDH, UGGT1, UGP2, UGT1A6, UGT2A3, UMPS, UNC45A, UPF1, UQCRB, UQCRC1, UQCRC2, UQCRFS1, UQCRH, USO1, USP10, USP14, USP25, USP5, USP7, USP9X, UTP20, UTRN, VAC14, VAMP2, VAMP3, VARS1, VASN, VASP, VAT1, VAV2, VBP1, VCAM1, VCAN, VCL, VCP, VDAC1, VDAC2, VDAC3, VIL1, VIM, VPS13A, VPS13C, VPS26A, VPS26B, VPS35, VPS4A, VPS4B, VTN, VWA1, VWF, WARS1, WAS, WASF2, WASHC2A, WASHC5, WDR1, WDR5, WDR91, WFS1, WNT2B, XPNPEP1, XPO1, XRCC5, XRCC6, XRN2, YARS1, YBX1, YBX3, YES1, YWHAB, YWHAE, YWHAG, YWHAH, YWHAQ, YWHAZ, ZC3HAV1, ZNF207, ZNF638, ZW10, ZYX

Column: pr300130t_si_001.xls-Table_S2-Unnamed_5
Caption: pr300130t_si_001.xls
Genes (82): A2M, AARS1, ACTB, ACTN4, AHNAK, AKR1A1, ALDH1A1, AMBP, ARL6IP5, ATP5F1A, BBOX1, C3, CA2, CANX, COL1A1, COL3A1, COL6A1, CORO1B, DARS1, DDAH1, DPP4, DYNC1H1, EHD2, EPHX2, ERP29, F2, FBL, FBN1, FGB, GBE1, GOT1, H1-0, H4C16, HADHA, HINT1, HMOX1, HRG, HSP90B1, HSPA5, HSPA9, HSPB1, HSPG2, IDH1, ITIH1, KRT18, KRT8, LAMB2, LAMC1, LCP1, LDHB, LGALS1, LMAN1, LRG1, LUM, MDH1, MOGS, MVP, MYH9, NHERF1, PGK1, PGRMC1, PGRMC2, PLG, PLIN2, PLS3, PRDX6, PRELP, PSMD11, PYGB, PYGL, RPN1, RPS14, S100A6, SSB, TALDO1, TINAGL1, TLN1, TUFM, VIM, VTN, XRCC6, YWHAG

Column: pr300130t_si_001.xls-Table_S3-Unnamed_1; pr300130t_si_001.xls-Table_S4-Unnamed_1
Caption: pr300130t_si_001.xls
Genes (20): ALDH1A1, CA2, COL1A1, COL3A1, FBN1, FGB, H4C16, HSPB1, KRT8, LAMB2, LDHB, LGALS1, LUM, MDH1, MYH9, NHERF1, PGK1, PLIN2, PRDX6, VIM

Column: pr300130t_si_001.xls-Table_S3-Unnamed_7; pr300130t_si_001.xls-Table_S4-Unnamed_7
Caption: pr300130t_si_001.xls
Genes (26): ACTN4, AHNAK, AMBP, C3, COL6A1, DARS1, DDAH1, EHD2, F2, HSPA5, HSPA9, HSPG2, IDH1, ITIH1, KRT18, LAMC1, LCP1, MVP, PLG, PYGL, RPN1, S100A6, TALDO1, TINAGL1, VTN, XRCC6

Column: pr300130t_si_001.xls-Table_S3-Unnamed_13; pr300130t_si_001.xls-Table_S4-Unnamed_13
Caption: pr300130t_si_001.xls
Genes (35): A2M, AARS1, AKR1A1, ARL6IP5, ATP5F1A, BBOX1, CANX, CORO1B, DPP4, DYNC1H1, EPHX2, ERP29, FBL, GBE1, GOT1, H1-0, HADHA, HINT1, HMOX1, HRG, HSP90B1, LMAN1, LRG1, MOGS, PGRMC1, PGRMC2, PLS3, PRELP, PSMD11, PYGB, RPS14, SSB, TLN1, TUFM, YWHAG
